Paper: PMC9745484 (part 13 of 24)
Source: Rummagene, which extracts columns of genes from supplementary tables. Genes are given as human symbols even where the study used another organism, and not in the table's order.

Column: JCSM-13-3106-s001.xlsx-Sheet1-cluster_7
Caption: and DLK1 and inhibitors of cell cycle (CDKN1C) implicating a satellite‐like cell population (Table **S2**)  Table S2. Enrichment of snSeq clusters  Click here for additional data file
Genes (1822): A2M, ABAT, ABCA1, ABCA10, ABCA5, ABCC9, ABCD2, ABHD17C, ABLIM1, ABR, ABTB2, ACACB, ACER3, ACOT11, ACOT7, ACOT9, ACSBG1, ACSS3, ACTA1, ACTA2, ACTC1, ACVR2A, ADAM19, ADAM22, ADAM23, ADAM32, ADAM9, ADAMTS1, ADAMTS10, ADAMTS17, ADAMTS19, ADAMTS3, ADAMTS6, ADAMTS9, ADAMTSL1, ADAMTSL3, ADARB1, ADARB2, ADCY1, ADCY2, ADCY8, ADCYAP1R1, ADD3, ADGRA2, ADGRB3, ADGRG1, ADGRG2, ADGRL2, ADGRV1, ADHFE1, ADIPOR2, ADORA2B, ADRA1A, AFAP1, AFAP1L1, AFDN, AFF1, AFF2, AFF3, AGAP1, AGPAT4, AHCYL2, AHNAK, AIG1, AKAP12, AKAP13, AKAP6, AKAP9, AKNA, ALCAM, ALDH1A2, ALDH1L1, ALDH1L2, ALK, ALPK1, ALPK3, AMOTL1, ANGPT1, ANGPTL3, ANK2, ANK3, ANKFN1, ANKRD44, ANKRD45, ANKRD6, ANKS1B, ANTXR1, ANTXR2, ANXA11, ANXA4, ANXA5, AP1S2, APBA1, APBB2, APC, APC2, APCDD1, APOBEC4, APOE, APOLD1, APP, AR, ARAP2, ARFGEF3, ARHGAP10, ARHGAP20, ARHGAP21, ARHGAP23, ARHGAP24, ARHGAP26, ARHGAP28, ARHGAP29, ARHGAP31, ARHGAP44, ARHGAP6, ARHGEF10L, ARHGEF2, ARHGEF26, ARHGEF28, ARHGEF3, ARHGEF4, ARHGEF40, ARHGEF6, ARL9, ARMCX2, ARNT, ARNT2, ARPP21, ARSJ, ARVCF, ASAP1, ASAP3, ASB18, ASB5, ASRGL1, ASS1, ASTN1, ATF5, ATL1, ATL3, ATOH8, ATP10D, ATP11B, ATP13A4, ATP1A2, ATP1B1, ATP1B2, ATP2A1, ATP2B2, ATP8A1, ATP8A2, ATRNL1, ATXN1, ATXN7L1, AXL, AZIN2, B3GALT5, B3GAT1, B3GLCT, B4GALNT3, B9D1, BAALC, BAIAP3, BBS2, BBS9, BCAN, BCAT1, BCHE, BCKDHB, BCL11A, BCL11B, BCL2, BCR, BEND6, BICC1, BICD1, BIN1, BKGD, BLCAP, BMAL1, BMP1, BMP2K, BMP5, BMP7, BMPR1A, BMPR1B, BNC2, BOC, BRCA1, BRINP1, BRINP3, C12orf60, C14orf39, C16orf46, C1QL1, C1QTNF3, C1QTNF7, C1RL, C1orf21, C1orf226, C1orf54, C2CD2, C2orf72, C3orf70, C6orf118, C7, C8orf34, CA10, CA12, CA14, CA2, CACHD1, CACNA1A, CACNA1B, CACNA1C, CACNA1E, CACNA1H, CACNA2D1, CACNA2D3, CACNB1, CACNB2, CACNB4, CACNG4, CACNG5, CACNG7, CACNG8, CADM1, CADM2, CADM3, CADPS, CADPS2, CALCRL, CALD1, CALM2, CALN1, CALU, CAMK2N1, CAMK4, CAMTA1, CAPN5, CAPN6, CAPS2, CARS1, CAST, CASZ1, CATSPERB, CATSPERE, CAVIN4, CC2D2A, CCBE1, CCDC112, CCDC136, CCDC144A, CCDC181, CCDC191, CCDC198, CCDC24, CCDC3, CCDC30, CCDC40, CCDC7, CCDC88C, CCM2, CCN1, CCNB2, CCND3, CCNG2, CCNJL, CCPG1, CCSER1, CD44, CD47, CD58, CD99, CDC42EP3, CDC42EP4, CDCA7L, CDH1, CDH10, CDH11, CDH15, CDH18, CDH2, CDH20, CDH23, CDH4, CDH6, CDH7, CDHR3, CDKN1C, CDO1, CDON, CDS1, CEBPG, CELF4, CELSR1, CFAP221, CFAP43, CFAP54, CFAP70, CFAP91, CFI, CFLAR, CHAT, CHD3, CHD7, CHKA, CHL1, CHN1, CHODL, CHPT1, CHRNA1, CHRND, CHRNG, CHST3, CHST9, CHSY3, CKB, CLCN5, CLDN11, CLIP1, CLIP2, CLMP, CLSTN2, CLU, CLVS2, CLYBL, CMTR2, CMYA5, CNKSR2, CNN2, CNN3, CNOT11, CNR1, CNRIP1, CNTLN, CNTN1, CNTN4, CNTN5, CNTNAP1, CNTNAP2, CNTNAP3B, CNTNAP5, COL11A1, COL11A2, COL12A1, COL13A1, COL15A1, COL1A1, COL1A2, COL21A1, COL22A1, COL24A1, COL25A1, COL26A1, COL27A1, COL2A1, COL3A1, COL4A1, COL4A2, COL4A5, COL4A6, COL5A1, COL5A3, COL6A1, COL6A2, COL6A3, COL6A6, COL8A1, COL9A1, COL9A2, COLGALT2, COMMD10, CORO2B, COTL1, CPA6, CPAP, CPE, CPEB2, CPEB3, CPEB4, CPED1, CPNE2, CPNE5, CPNE8, CRB1, CRB2, CREB5, CREBL2, CRELD1, CRELD2, CRIM1, CRYL1, CSF1, CSGALNACT1, CSMD1, CSMD2, CSMD3, CSNK1A1, CSRNP3, CSTPP1, CTDSP2, CTNNA2, CTNNA3, CTNND2, CTTNBP2, CTXND1, CXADR, CXXC4, CXXC5, CYP1B1, CYP7B1, DAAM2, DAB2, DAB2IP, DACH1, DAPK1, DCAF6, DCBLD1, DCC, DCDC1, DCHS2, DCLK1, DCLK2, DCN, DCX, DDAH1, DDB2, DDIT3, DDR1, DDX20, DDX60L, DENND2A, DENND2C, DENND5B, DEPTOR, DES, DEUP1, DGKB, DGKG, DGKI, DHRS3, DIAPH2, DKK2, DKK3, DLC1, DLG2, DLG5, DLGAP1, DLGAP2, DLK1, DMD, DNAAF11, DNAAF4, DNAH11, DNAH14, DNAH6, DNAH7, DNAH9, DNAI4, DNAI7, DNAJC3, DNER, DNM1, DNM3, DOCK1, DOCK2, DOCK3, DOCK4, DOCK6, DOCK7, DOCK9, DOK5, DOK6, DPF3, DPP6, DPY19L1, DPYSL2, DPYSL3, DPYSL5, DRC11, DSCAM, DSEL, DST, DTNA, DTX4, DUSP6, DYNC1I1, DZANK1, DZIP1L, EBF1, EBF2, EBF3, EBF4, ECT2, EDA2R, EDIL3, EDNRA, EDNRB, EEF2K, EEPD1, EFCAB6, EFCC1, EFEMP1, EFNA5, EFNB2, EFNB3, EFR3B, EFTUD2, EGFR, EGLN3, EHBP1L1, ELAVL3, ELF1, ELFN1, ELL2, ELMOD1, ELOVL2, EMC10, EML4, EML5, ENKUR, ENO2, ENO3, ENOX1, ENPP1, ENPP2, ENTPD1, ENTPD3, ENTPD5, ENTREP1, EPB41, EPB41L1, EPB41L2, EPB41L3, EPB41L4A, EPB41L5, EPCIP, EPHA3, EPHA4, EPHA6, EPHA7, EPHB1, EPHB2, EPM2A, EPS8, ERAP1, ERBB3, ERBB4, ERC2, ERG, ERN1, ERO1B, ERRFI1, ESRRG, ETS1, ETV1, ETV4, ETV5, ETV6, EVI5, EYA1, EYA2, EYA4, EZR, F3, FABP5, FABP7, FAM110B, FAM111A, FAM114A1, FAM124A, FAM135A, FAM13A, FAM13C, FAM181B, FAM184A, FAM227B, FAM89A, FANK1, FAP, FAT3, FAT4, FBLIM1, FBLN1, FBN2, FBN3, FBXL18, FBXL7, FBXO17, FCGRT, FEZ1, FGD6, FGF1, FGF10, FGF13, FGF14, FGF2, FGF7, FGF9, FGFR1, FGFR2, FGFR3, FHIP1A, FHIT, FILIP1, FKBP9, FLACC1, FLNB, FLRT1, FLRT2, FMN1, FMN2, FMNL2, FMNL3, FMO1, FN1, FNDC5, FOSB, FOSL2, FOXK1, FOXN3, FOXO1, FOXP2, FRAS1, FREM1, FRMD4A, FRMD5, FRMD6, FRMPD1, FRMPD3, FRY, FSHR, FUCA2, FUT9, FYN, FZD3, FZD4, FZD6, GAB1, GAB2, GABBR1, GABBR2, GABRA2, GABRA5, GABRG3, GALNT17, GALNT3, GAN, GAP43, GAREM1, GAREM2, GAS2, GASK1A, GASK1B, GATAD2A, GBP1, GCLM, GDAP1, GDPD1, GFAP, GFPT2, GGH, GHR, GJA1, GJC1, GLCCI1, GLDC, GLI2, GLI3, GLIPR1L1, GLIS3, GLRX, GLS, GLT8D2, GLUD1, GMDS, GNAO1, GNG12, GNG2, GOLM1, GOT1, GPC4, GPC5, GPHN, GPM6A, GPM6B, GPR135, GPR139, GPR158, GPR180, GPR19, GPR39, GPR87, GPRC5B, GPT2, GPX8, GREB1, GREM2, GRIA1, GRIA2, GRIA3, GRIA4, GRID1, GRID2, GRIK1, GRIK2, GRIK3, GRIK4, GRIK5, GRIN2A, GRIN2B, GRIP1, GRK3, GRK4, GRM5, GRM7, GRM8, GSE1, GSG1L, GUCY1A2, GULP1, GXYLT2, GYG2, H4C3, HABP4, HAGHL, HAP1, HAS2, HCFC2, HDDC2, HEATR5A, HEG1, HELB, HEPH, HEY2, HHAT, HIF1A, HIPK2, HLCS, HMGA2, HOPX, HOXA3, HOXA9, HOXB3, HOXB8, HOXC4, HOXD10, HOXD11, HOXD3, HPSE2, HRH1, HS3ST1, HS3ST3A1, HS3ST4, HS3ST5, HS6ST1, HSD17B14, HSP90AB1, HSP90B1, HSPA12A, HSPB3, HSPG2, HYDIN, HYOU1, ID2, ID3, ID4, IDH1, IFFO2, IFI16, IFI44L, IFNGR2, IGDCC3, IGDCC4, IGFBP4, IGFBP5, IGSF10, IGSF11, IGSF5, IKZF2, IL11RA, IL12RB2, IL1R1, IL1RAPL2, IL6ST, IMMP2L, INHBB, INIP, INPP1, INSIG1, INSYN2A, INSYN2B, INTU, INVS, IQCH, IQCJ-SCHIP1, IQCK, IQGAP2, IQUB, IRF9, IRS1, IRS2, IRX1, ITGA10, ITGA4, ITGA8, ITGA9, ITGB1, ITGB4, ITGB5, ITGB8, ITIH5, ITM2A, ITPKB, ITPR1, ITPR2, ITPRID2, ITSN1, JAKMIP2, JCAD, JPH1, JPH2, JPH3, JPT1, JUNB, KANK1, KANK2, KANK4, KANSL1L, KAT2B, KAZN, KCNB2, KCNC2, KCND2, KCND3, KCNE4, KCNH7, KCNH8, KCNIP1, KCNIP4, KCNJ10, KCNK1, KCNMB2, KCNN2, KCNQ5, KCNT2, KCTD1, KCTD16, KHDRBS2, KIAA1217, KIAA1549L, KIAA1671, KIAA1755, KIAA1958, KIF16B, KIF1A, KIF1B, KIF21A, KIF24, KIF5C, KIRREL1, KIRREL3, KIT, KITLG, KLF13, KLF7, KLHDC8A, KLHL13, KLHL25, KLHL32, KLHL4, KLHL41, KREMEN1, L3MBTL4, LAMA1, LAMA2, LAMA4, LAMA5, LAMB1, LAMC1, LANCL3, LAPTM4B, LASP1, LATS2, LBH, LDB3, LDLRAD4, LGALS3, LHCGR, LHFPL2, LHFPL3, LHPP, LIFR, LIMA1, LIMCH1, LIN7A, LINC02798, LITAF, LIX1, LMNA, LMO2, LMO3, LMO7, LMOD3, LMX1A, LONRF1, LONRF2, LOXL2, LPAR4, LPCAT2, LPIN1, LRFN5, LRGUK, LRIG3, LRP1, LRP1B, LRP2BP, LRP4, LRP8, LRRC17, LRRC39, LRRC3B, LRRC49, LRRC4B, LRRC4C, LRRC7, LRRC8D, LRRC9, LRRIQ1, LRRK1, LRRN2, LRRN3, LRRTM3, LRRTM4, LRTM1, LSAMP, LSM6, LTBP3, LTBP4, LUM, LURAP1L, LYPD1, LYPD6B, LYRM2, LYST, MACROD1, MACROD2, MAF, MAGI2, MAMDC2, MAML2, MAMSTR, MAN1A1, MANBA, MAP1B, MAP2, MAP2K6, MAP3K1, MAP3K8, MAP7, MAP7D3, MAPK10, MAPK4, MAPKAPK2, MAPRE2, MAPT, MARK1, MASP1, MBNL1, MBOAT1, MBOAT2, MBP, MCEE, MCL1, MCUB, MDFIC, MDGA2, ME1, ME3, MECOM, MED12L, MED27, MEF2C, MEGF10, MEGF11, MEGF9, MEIS1, MEIS2, MEIS3, MEOX2, MEP1B, MERTK, METRN, MFAP3L, MFHAS1, MGAT4A, MGST1, MICAL1, MINDY4, MIPOL1, MKRN3, MKX, MLC1, MMP17, MOK, MORC4, MPPED2, MRC2, MRLN, MROH1, MROH9, MRPS5, MSANTD4, MSI1, MSI2, MSN, MSR1, MSRA, MTAP, MTCL3, MTHFD1L, MTM1, MTO1, MTUS1, MTUS2, MUC6, MXRA8, MYADM, MYBPC1, MYEF2, MYH11, MYH3, MYH8, MYH9, MYL1, MYL11, MYL4, MYL9, MYO10, MYO16, MYO1C, MYO1D, MYO6, MYOF, MYOG, MYOM1, MYOZ2, MYT1L, NACC2, NALF1, NAMPT, NANS, NAV1, NAV2, NAV3, NBEA, NBEAL1, NCALD, NCAM2, NCAN, NCKAP5, NDE1, NDFIP1, NDNF, NDRG1, NDRG4, NDST3, NEB, NEBL, NECTIN1, NEDD9, NEGR1, NEK11, NEK6, NELL1, NELL2, NEO1, NETO1, NEURL1, NEXN, NFATC1, NFATC2, NFATC4, NFE2L2, NFIA, NFIC, NFKBIZ, NHSL1, NHSL2, NIBAN1, NID1, NIM1K, NKAIN1, NKAIN2, NKAIN3, NKD1, NLGN1, NLGN4X, NLRC5, NME5, NMNAT2, NNAT, NOD1, NOL4, NOPCHAP1, NOS1AP, NOTCH1, NOVA1, NPAS2, NPAS3, NPDC1, NPHP1, NR2F1, NR3C2, NR6A1, NRCAM, NREP, NRG1, NRG2, NRG3, NRK, NRL, NRP2, NRXN1, NSMCE2, NSMF, NSUN7, NTM, NTN1, NTNG1, NTNG2, NTRK2, NTRK3, NUCB2, NUDT4, NUF2, NUPR1, NXPH1, NXPH2, OAF, OAT, OBSCN, ODAD2, OGFRL1, OLFM2, OLFML2B, OPCML, OPHN1, OPN5, OPTN, OSBPL11, OSMR, OTUD7A, OXCT1, P2RY12, P2RY14, PABPC1L, PACRG, PAG1, PAK1, PAK5, PALM, PALMD, PAMR1, PARD3B, PARG, PARM1, PARP14, PARP4, PARVA, PATJ, PAX3, PAX6, PBX3, PC, PCBP3, PCCA, PCDH10, PCDH11X, PCDH11Y, PCDH15, PCDH18, PCDH7, PCDH9, PCGF5, PCK2, PCNX2, PCOLCE, PCSK2, PCYT1B, PDCD4, PDE3A, PDE4B, PDE4D, PDE4DIP, PDE8B, PDE9A, PDGFC, PDGFD, PDGFRA, PDIA5, PDLIM7, PDPN, PDZRN4, PELI1, PELI2, PER3, PEX5L, PFKP, PGCKA1, PGM5, PGPEP1, PHACTR1, PHACTR3, PHF21B, PHKA1, PHLDB1, PHLDB2, PHLPP1, PHYHIPL, PHYKPL, PIEZO2, PIK3CB, PIK3R1, PIP4K2A, PIP5K1B, PIPOX, PIR, PITPNC1, PITX2, PKD2, PKHD1, PKNOX2, PKP4, PLA2G4A, PLAAT3, PLAC9, PLAGL1, PLCB1, PLCE1, PLCL1, PLD1, PLD5, PLEKHA1, PLEKHA5, PLEKHA7, PLEKHG1, PLEKHG4B, PLEKHH2, PLPP4, PLS3, PLSCR1, PLSCR4, PLTP, PLXDC2, PLXNA4, PMEPA1, PMP22, PNMA2, PNRC1, PNRC2, PODXL, POLE, POLI, POLR1D, POSTN, POU3F2, POU3F3, PPARGC1B, PPFIBP1, PPIL6, PPP1R13B, PPP1R17, PPP2R2B, PPP4R4, PRAG1, PRCP, PRDM16, PRDM5, PRELID2, PREX1, PREX2, PRICKLE1, PRICKLE2, PRKCA, PRKCB, PRKCH, PRKD1, PRKG1, PRKN, PRKX, PRLR, PRMT2, PROCR, PRODH, PROM1, PROX1, PRRT2, PRRX1, PRSS23, PRSS51, PRTFDC1, PRTG, PRUNE2, PSAP, PSAT1, PSD3, PSRC1, PTAR1, PTCH2, PTCHD4, PTGIS, PTK2B, PTN, PTPN1, PTPN13, PTPN14, PTPN3, PTPRE, PTPRG, PTPRJ, PTPRM, PTPRO, PTPRT, PTPRZ1, PUS7, PWWP2A, PXK, PXN, PYGL, QKI, RAB31, RAB3C, RAB3GAP2, RAB8B, RAD51B, RAI14, RAMP1, RANBP3L, RAPGEF4, RAPGEF5, RAPSN, RARB, RASGEF1B, RASSF3, RASSF4, RASSF8, RBFOX1, RBFOX2, RBFOX3, RBPMS, RCAN1, RCOR1, RECQL5, REDIC1, REEP1, RELL1, REST, RETREG1, REXO2, RFTN2, RFX2, RFX3, RFX4, RGL1, RGMA, RGS17, RGS20, RGS22, RGS6, RGS7, RGS7BP, RGS9, RHBDL2, RHBDL3, RHCG, RHOBTB3, RHPN2, RIC1, RIC3, RIF1, RIMS2, RIN3, RNF130, RNF144A, RNF152, RNF180, RNF182, RNF19A, RNF212, RNF213, ROBO2, RORA, RORB, RPE65, RPL11, RPL3, RPL32, RPL35, RPL38, RPL39, RPL41, RPL7A, RPL8, RPRD2, RPS10, RPS14, RPS2, RPS21, RPS24, RPS27, RPS27L, RPS6KA2, RPS6KA6, RRBP1, RRM2B, RTL8C, RTN3, RUFY3, RUNX1, RUNX1T1, RUSC2, RYR1, RYR2, RYR3, S100B, SALL1, SALL3, SAMD11, SAMD4A, SAMD5, SAT1, SATB2, SCARB1, SCD, SCD5, SCML1, SCN1A, SCN3A, SCN7A, SCN8A, SCRN1, SDC2, SDK1, SEC11C, SEMA3A, SEMA3D, SEMA3E, SEMA4B, SEMA5A, SEMA5B, SEMA6C, SEMA6D, SEPTIN6, SERAC1, SERPINB6, SERPINE2, SERPINF1, SERPINH1, SERPINI2, SESN2, SETBP1, SEZ6L, SFMBT1, SFMBT2, SFRP2, SFRP4, SFXN5, SGCA, SGCD, SGCZ, SGSM1, SH3BP4, SH3GL2, SH3KBP1, SH3PXD2A, SH3PXD2B, SH3RF1, SH3RF3, SHB, SHC1, SHC3, SHISA5, SHISA6, SHISA9, SHROOM2, SHROOM3, SHROOM4, SIM1, SINHCAF, SIPA1L1, SIPA1L2, SIX1, SKP2, SLAIN1, SLC12A7, SLC13A3, SLC15A2, SLC16A10, SLC16A14, SLC16A9, SLC1A2, SLC1A3, SLC22A5, SLC24A1, SLC24A2, SLC25A26, SLC25A43, SLC27A1, SLC29A2, SLC2A13, SLC2A3, SLC35D1, SLC35F1, SLC35F3, SLC35F4, SLC35G2, SLC38A2, SLC41A2, SLC44A1, SLC44A3, SLC44A5, SLC4A10, SLC4A4, SLC4A8, SLC5A9, SLC6A1, SLC6A11, SLC6A16, SLC6A9, SLC7A11, SLC8A1, SLC8A3, SLC9A9, SLC9C1, SLCO1C1, SLCO3A1, SLCO5A1, SLF2, SLFN5, SLIT1, SLIT3, SMAD6, SMARCA2, SMO, SNCAIP, SND1, SNED1, SNTG1, SNTG2, SNX5, SNX7, SORBS1, SORBS2, SORCS1, SORCS2, SORCS3, SORL1, SORT1, SOX13, SOX2, SOX5, SOX6, SOX9, SP110, SPAG1, SPAG16, SPARCL1, SPATA1, SPATA13, SPATA17, SPATA6, SPATS2L, SPECC1, SPESP1, SPICE1, SPIRE1, SPON1, SPRED1, SPRY1, SPRY2, SPRY4, SPTLC3, SQSTM1, SRD5A1, SRGAP3, SRPK1, SRRM4, ST6GAL1, ST6GAL2, ST7, ST8SIA1, ST8SIA4, ST8SIA5, STAC3, STAG1, STAMBPL1, STARD9, STAT3, STAT6, STEAP1B, STK17A, STK32B, STK33, STMN2, STON1, STON1-GTF2A1L, STON2, STOX1, STPG4, STRA6, STT3B, STXBP5L, SUCLG2, SULF1, SUSD4, SVEP1, SVIL, SVIP, SWAP70, SYCP3, SYNE1, SYNJ2, SYNM, SYNPO2, SYT11, SYT14, SYT17, SYTL3, TAFA5, TAGLN, TAGLN3, TANC1, TAOK3, TAPBP, TBC1D4, TBC1D8, TBC1D8B, TBL1Y, TBX15, TBX3, TC2N, TCF4, TEAD1, TEAD2, TEAD4, TENM1, TENM2, TENM3, TENM4, TES, TFPI, TGFB2, TGFB3, TGFBI, THBS1, THRB, THSD4, THSD7A, TIAL1, TIMP1, TIMP3, TJP1, TJP2, TLE1, TLK1, TLL1, TLN2, TMCC3, TMEFF2, TMEM108, TMEM131L, TMEM132B, TMEM132C, TMEM132D, TMEM163, TMEM170B, TMEM178B, TMEM182, TMEM200C, TMEM214, TMEM232, TMEM263, TMEM39A, TMEM50B, TMEM63A, TMOD1, TMOD2, TMPRSS7, TNC, TNFRSF11B, TNFRSF21, TNIK, TNNI1, TNNI2, TNNI3K, TNNT1, TNNT2, TNNT3, TNRC6A, TNS1, TOB2, TOX, TOX2, TOX3, TP53, TPBG, TPCN1, TPD52L1, TPM1, TPM2, TPM4, TPTE2, TRAF3, TRAF3IP2, TRAF5, TRAM2, TRERF1, TRIB2, TRIB3, TRIM14, TRIM2, TRIM22, TRIM24, TRIM38, TRIM72, TRIM9, TRMT9B, TRPS1, TSC22D1, TSHR, TSHZ2, TSLIG3A, TSPAN12, TSPAN5, TSPAN9, TSPYL2, TTC23L, TTC39B, TTC9, TTLL6, TTLL9, TTN, TTYH1, TUBB6, TWIST1, TXNDC5, UBASH3B, UBL3, UGDH, ULK4, UNC5B, UNC79, UNC80, UPP2, USP30, USP45, UST, VANGL2, VASH2, VAT1L, VEGFA, VEPH1, VGLL3, VPS26C, VRK1, VSIG10L2, VSTM4, VWA3A, VWA3B, WASF3, WDR17, WDR49, WIPF2, WLS, WNK2, WNK3, WNT4, WNT5A, WNT7A, WSCD1, WWC1, WWC2, XKR4, XPOT, XPR1, ZBBX, ZBTB20, ZDHHC14, ZFHX2, ZFHX3, ZFHX4, ZFP36L2, ZIC1, ZIC2, ZIC3, ZIC4, ZMAT1, ZMAT3, ZMAT4, ZNF19, ZNF217, ZNF385B, ZNF438, ZNF439, ZNF462, ZNF471, ZNF503, ZNF514, ZNF521, ZNF536, ZNF608, ZNF69, ZNF75D, ZNF804A, ZNF804B, ZNRF2, ZNRF3, ZSWIM5, ZSWIM6, ZSWIM8

Column: JCSM-13-3106-s001.xlsx-Sheet1-name_7
Caption: and DLK1 and inhibitors of cell cycle (CDKN1C) implicating a satellite‐like cell population (Table **S2**)  Table S2. Enrichment of snSeq clusters  Click here for additional data file
Genes (1823): A2M, ABAT, ABCA1, ABCA10, ABCA5, ABCC9, ABCD2, ABHD17C, ABLIM1, ABR, ABTB2, ACACB, ACER3, ACOT11, ACOT7, ACOT9, ACSBG1, ACSS3, ACTA1, ACTA2, ACTC1, ACVR2A, ADAM19, ADAM22, ADAM23, ADAM32, ADAM9, ADAMTS1, ADAMTS10, ADAMTS17, ADAMTS19, ADAMTS3, ADAMTS6, ADAMTS9, ADAMTSL1, ADAMTSL3, ADARB1, ADARB2, ADCY1, ADCY2, ADCY8, ADCYAP1R1, ADD3, ADGRA2, ADGRB3, ADGRG1, ADGRG2, ADGRL2, ADGRV1, ADHFE1, ADIPOR2, ADORA2B, ADRA1A, AFAP1, AFAP1L1, AFDN, AFF1, AFF2, AFF3, AGAP1, AGPAT4, AHCYL2, AHNAK, AIG1, AKAP12, AKAP13, AKAP6, AKAP9, AKNA, ALCAM, ALDH1A2, ALDH1L1, ALDH1L2, ALK, ALPK1, ALPK3, AMOTL1, ANGPT1, ANGPTL3, ANK2, ANK3, ANKFN1, ANKRD44, ANKRD45, ANKRD6, ANKS1B, ANTXR1, ANTXR2, ANXA11, ANXA4, ANXA5, AP1S2, APBA1, APBB2, APC, APC2, APCDD1, APOBEC4, APOE, APOLD1, APP, AR, ARAP2, ARFGEF3, ARHGAP10, ARHGAP20, ARHGAP21, ARHGAP23, ARHGAP24, ARHGAP26, ARHGAP28, ARHGAP29, ARHGAP31, ARHGAP44, ARHGAP6, ARHGEF10L, ARHGEF2, ARHGEF26, ARHGEF28, ARHGEF3, ARHGEF4, ARHGEF40, ARHGEF6, ARL9, ARMCX2, ARNT, ARNT2, ARPP21, ARSJ, ARVCF, ASAP1, ASAP3, ASB18, ASB5, ASRGL1, ASS1, ASTN1, ATF5, ATL1, ATL3, ATOH8, ATP10D, ATP11B, ATP13A4, ATP1A2, ATP1B1, ATP1B2, ATP2A1, ATP2B2, ATP8A1, ATP8A2, ATRNL1, ATXN1, ATXN7L1, AXL, AZIN2, B3GALT5, B3GAT1, B3GLCT, B4GALNT3, B9D1, BAALC, BAIAP3, BBS2, BBS9, BCAN, BCAT1, BCHE, BCKDHB, BCL11A, BCL11B, BCL2, BCR, BEND6, BHLHE40, BICC1, BICD1, BIN1, BKGD, BLCAP, BMAL1, BMP1, BMP2K, BMP5, BMP7, BMPR1A, BMPR1B, BNC2, BOC, BRCA1, BRINP1, BRINP3, C12orf60, C14orf39, C16orf46, C1QL1, C1QTNF3, C1QTNF7, C1RL, C1orf21, C1orf226, C1orf54, C2CD2, C2orf72, C3orf70, C6orf118, C7, C8orf34, CA10, CA12, CA14, CA2, CACHD1, CACNA1A, CACNA1B, CACNA1C, CACNA1E, CACNA1H, CACNA2D1, CACNA2D3, CACNB1, CACNB2, CACNB4, CACNG4, CACNG5, CACNG7, CACNG8, CADM1, CADM2, CADM3, CADPS, CADPS2, CALCRL, CALD1, CALM2, CALN1, CALU, CAMK2N1, CAMK4, CAMTA1, CAPN5, CAPN6, CAPS2, CARS1, CAST, CASZ1, CATSPERB, CATSPERE, CAVIN4, CC2D2A, CCBE1, CCDC112, CCDC136, CCDC144A, CCDC181, CCDC191, CCDC198, CCDC24, CCDC3, CCDC30, CCDC40, CCDC7, CCDC88C, CCM2, CCN1, CCNB2, CCND3, CCNG2, CCNJL, CCPG1, CCSER1, CD44, CD47, CD58, CD99, CDC42EP3, CDC42EP4, CDCA7L, CDH1, CDH10, CDH11, CDH15, CDH18, CDH2, CDH20, CDH23, CDH4, CDH6, CDH7, CDHR3, CDKN1C, CDO1, CDON, CDS1, CEBPG, CELF4, CELSR1, CFAP221, CFAP43, CFAP54, CFAP70, CFAP91, CFI, CFLAR, CHAT, CHD3, CHD7, CHKA, CHL1, CHN1, CHODL, CHPT1, CHRNA1, CHRND, CHRNG, CHST3, CHST9, CHSY3, CKB, CLCN5, CLDN11, CLIP1, CLIP2, CLMP, CLSTN2, CLU, CLVS2, CLYBL, CMTR2, CMYA5, CNKSR2, CNN2, CNN3, CNOT11, CNR1, CNRIP1, CNTLN, CNTN1, CNTN4, CNTN5, CNTNAP1, CNTNAP2, CNTNAP3B, CNTNAP5, COL11A1, COL11A2, COL12A1, COL13A1, COL15A1, COL1A1, COL1A2, COL21A1, COL22A1, COL24A1, COL25A1, COL26A1, COL27A1, COL2A1, COL3A1, COL4A1, COL4A2, COL4A5, COL4A6, COL5A1, COL5A3, COL6A1, COL6A2, COL6A3, COL6A6, COL8A1, COL9A1, COL9A2, COLGALT2, COMMD10, CORO2B, COTL1, CPA6, CPAP, CPE, CPEB2, CPEB3, CPEB4, CPED1, CPNE2, CPNE5, CPNE8, CRB1, CRB2, CREB5, CREBL2, CRELD1, CRELD2, CRIM1, CRYL1, CSF1, CSGALNACT1, CSMD1, CSMD2, CSMD3, CSNK1A1, CSRNP3, CSTPP1, CTDSP2, CTNNA2, CTNNA3, CTNND2, CTTNBP2, CTXND1, CXADR, CXXC4, CXXC5, CYP1B1, CYP7B1, DAAM2, DAB2, DAB2IP, DACH1, DAPK1, DCAF6, DCBLD1, DCC, DCDC1, DCHS2, DCLK1, DCLK2, DCN, DCX, DDAH1, DDB2, DDIT3, DDR1, DDX20, DDX60L, DENND2A, DENND2C, DENND5B, DEPTOR, DES, DEUP1, DGKB, DGKG, DGKI, DHRS3, DIAPH2, DKK2, DKK3, DLC1, DLG2, DLG5, DLGAP1, DLGAP2, DLK1, DMD, DNAAF11, DNAAF4, DNAH11, DNAH14, DNAH6, DNAH7, DNAH9, DNAI4, DNAI7, DNAJC3, DNER, DNM1, DNM3, DOCK1, DOCK2, DOCK3, DOCK4, DOCK6, DOCK7, DOCK9, DOK5, DOK6, DPF3, DPP6, DPY19L1, DPYSL2, DPYSL3, DPYSL5, DRC11, DSCAM, DSEL, DST, DTNA, DTX4, DUSP6, DYNC1I1, DZANK1, DZIP1L, EBF1, EBF2, EBF3, EBF4, ECT2, EDA2R, EDIL3, EDNRA, EDNRB, EEF2K, EEPD1, EFCAB6, EFCC1, EFEMP1, EFNA5, EFNB2, EFNB3, EFR3B, EFTUD2, EGFR, EGLN3, EHBP1L1, ELAVL3, ELF1, ELFN1, ELL2, ELMOD1, ELOVL2, EMC10, EML4, EML5, ENKUR, ENO2, ENO3, ENOX1, ENPP1, ENPP2, ENTPD1, ENTPD3, ENTPD5, ENTREP1, EPB41, EPB41L1, EPB41L2, EPB41L3, EPB41L4A, EPB41L5, EPCIP, EPHA3, EPHA4, EPHA6, EPHA7, EPHB1, EPHB2, EPM2A, EPS8, ERAP1, ERBB3, ERBB4, ERC2, ERG, ERN1, ERO1B, ERRFI1, ESRRG, ETS1, ETV1, ETV4, ETV5, ETV6, EVI5, EYA1, EYA2, EYA4, EZR, F3, FABP5, FABP7, FAM110B, FAM111A, FAM114A1, FAM124A, FAM135A, FAM13A, FAM13C, FAM181B, FAM184A, FAM227B, FAM89A, FANK1, FAP, FAT3, FAT4, FBLIM1, FBLN1, FBN2, FBN3, FBXL18, FBXL7, FBXO17, FCGRT, FEZ1, FGD6, FGF1, FGF10, FGF13, FGF14, FGF2, FGF7, FGF9, FGFR1, FGFR2, FGFR3, FHIP1A, FHIT, FILIP1, FKBP9, FLACC1, FLNB, FLRT1, FLRT2, FMN1, FMN2, FMNL2, FMNL3, FMO1, FN1, FNDC5, FOSB, FOSL2, FOXK1, FOXN3, FOXO1, FOXP2, FRAS1, FREM1, FRMD4A, FRMD5, FRMD6, FRMPD1, FRMPD3, FRY, FSHR, FUCA2, FUT9, FYN, FZD3, FZD4, FZD6, GAB1, GAB2, GABBR1, GABBR2, GABRA2, GABRA5, GABRG3, GALNT17, GALNT3, GAN, GAP43, GAREM1, GAREM2, GAS2, GASK1A, GASK1B, GATAD2A, GBP1, GCLM, GDAP1, GDPD1, GFAP, GFPT2, GGH, GHR, GJA1, GJC1, GLCCI1, GLDC, GLI2, GLI3, GLIPR1L1, GLIS3, GLRX, GLS, GLT8D2, GLUD1, GMDS, GNAO1, GNG12, GNG2, GOLM1, GOT1, GPC4, GPC5, GPHN, GPM6A, GPM6B, GPR135, GPR139, GPR158, GPR180, GPR19, GPR39, GPR87, GPRC5B, GPT2, GPX8, GREB1, GREM2, GRIA1, GRIA2, GRIA3, GRIA4, GRID1, GRID2, GRIK1, GRIK2, GRIK3, GRIK4, GRIK5, GRIN2A, GRIN2B, GRIP1, GRK3, GRK4, GRM5, GRM7, GRM8, GSE1, GSG1L, GUCY1A2, GULP1, GXYLT2, GYG2, H4C3, HABP4, HAGHL, HAP1, HAS2, HCFC2, HDDC2, HEATR5A, HEG1, HELB, HEPH, HEY2, HHAT, HIF1A, HIPK2, HLCS, HMGA2, HOPX, HOXA3, HOXA9, HOXB3, HOXB8, HOXC4, HOXD10, HOXD11, HOXD3, HPSE2, HRH1, HS3ST1, HS3ST3A1, HS3ST4, HS3ST5, HS6ST1, HSD17B14, HSP90AB1, HSP90B1, HSPA12A, HSPB3, HSPG2, HYDIN, HYOU1, ID2, ID3, ID4, IDH1, IFFO2, IFI16, IFI44L, IFNGR2, IGDCC3, IGDCC4, IGFBP4, IGFBP5, IGSF10, IGSF11, IGSF5, IKZF2, IL11RA, IL12RB2, IL1R1, IL1RAPL2, IL6ST, IMMP2L, INHBB, INIP, INPP1, INSIG1, INSYN2A, INSYN2B, INTU, INVS, IQCH, IQCJ-SCHIP1, IQCK, IQGAP2, IQUB, IRF9, IRS1, IRS2, IRX1, ITGA10, ITGA4, ITGA8, ITGA9, ITGB1, ITGB4, ITGB5, ITGB8, ITIH5, ITM2A, ITPKB, ITPR1, ITPR2, ITPRID2, ITSN1, JAKMIP2, JCAD, JPH1, JPH2, JPH3, JPT1, JUNB, KANK1, KANK2, KANK4, KANSL1L, KAT2B, KAZN, KCNB2, KCNC2, KCND2, KCND3, KCNE4, KCNH7, KCNH8, KCNIP1, KCNIP4, KCNJ10, KCNK1, KCNMB2, KCNN2, KCNQ5, KCNT2, KCTD1, KCTD16, KHDRBS2, KIAA1217, KIAA1549L, KIAA1671, KIAA1755, KIAA1958, KIF16B, KIF1A, KIF1B, KIF21A, KIF24, KIF5C, KIRREL1, KIRREL3, KIT, KITLG, KLF13, KLF7, KLHDC8A, KLHL13, KLHL25, KLHL32, KLHL4, KLHL41, KREMEN1, L3MBTL4, LAMA1, LAMA2, LAMA4, LAMA5, LAMB1, LAMC1, LANCL3, LAPTM4B, LASP1, LATS2, LBH, LDB3, LDLRAD4, LGALS3, LHCGR, LHFPL2, LHFPL3, LHPP, LIFR, LIMA1, LIMCH1, LIN7A, LINC02798, LITAF, LIX1, LMNA, LMO2, LMO3, LMO7, LMOD3, LMX1A, LONRF1, LONRF2, LOXL2, LPAR4, LPCAT2, LPIN1, LRFN5, LRGUK, LRIG3, LRP1, LRP1B, LRP2BP, LRP4, LRP8, LRRC17, LRRC39, LRRC3B, LRRC49, LRRC4B, LRRC4C, LRRC7, LRRC8D, LRRC9, LRRIQ1, LRRK1, LRRN2, LRRN3, LRRTM3, LRRTM4, LRTM1, LSAMP, LSM6, LTBP3, LTBP4, LUM, LURAP1L, LYPD1, LYPD6B, LYRM2, LYST, MACROD1, MACROD2, MAF, MAGI2, MAMDC2, MAML2, MAMSTR, MAN1A1, MANBA, MAP1B, MAP2, MAP2K6, MAP3K1, MAP3K8, MAP7, MAP7D3, MAPK10, MAPK4, MAPKAPK2, MAPRE2, MAPT, MARK1, MASP1, MBNL1, MBOAT1, MBOAT2, MBP, MCEE, MCL1, MCUB, MDFIC, MDGA2, ME1, ME3, MECOM, MED12L, MED27, MEF2C, MEGF10, MEGF11, MEGF9, MEIS1, MEIS2, MEIS3, MEOX2, MEP1B, MERTK, METRN, MFAP3L, MFHAS1, MGAT4A, MGST1, MICAL1, MINDY4, MIPOL1, MKRN3, MKX, MLC1, MMP17, MOK, MORC4, MPPED2, MRC2, MRLN, MROH1, MROH9, MRPS5, MSANTD4, MSI1, MSI2, MSN, MSR1, MSRA, MTAP, MTCL3, MTHFD1L, MTM1, MTO1, MTUS1, MTUS2, MUC6, MXRA8, MYADM, MYBPC1, MYEF2, MYH11, MYH3, MYH8, MYH9, MYL1, MYL11, MYL4, MYL9, MYO10, MYO16, MYO1C, MYO1D, MYO6, MYOF, MYOG, MYOM1, MYOZ2, MYT1L, NACC2, NALF1, NAMPT, NANS, NAV1, NAV2, NAV3, NBEA, NBEAL1, NCALD, NCAM2, NCAN, NCKAP5, NDE1, NDFIP1, NDNF, NDRG1, NDRG4, NDST3, NEB, NEBL, NECTIN1, NEDD9, NEGR1, NEK11, NEK6, NELL1, NELL2, NEO1, NETO1, NEURL1, NEXN, NFATC1, NFATC2, NFATC4, NFE2L2, NFIA, NFIC, NFKBIZ, NHSL1, NHSL2, NIBAN1, NID1, NIM1K, NKAIN1, NKAIN2, NKAIN3, NKD1, NLGN1, NLGN4X, NLRC5, NME5, NMNAT2, NNAT, NOD1, NOL4, NOPCHAP1, NOS1AP, NOTCH1, NOVA1, NPAS2, NPAS3, NPDC1, NPHP1, NR2F1, NR3C2, NR6A1, NRCAM, NREP, NRG1, NRG2, NRG3, NRK, NRL, NRP2, NRXN1, NSMCE2, NSMF, NSUN7, NTM, NTN1, NTNG1, NTNG2, NTRK2, NTRK3, NUCB2, NUDT4, NUF2, NUPR1, NXPH1, NXPH2, OAF, OAT, OBSCN, ODAD2, OGFRL1, OLFM2, OLFML2B, OPCML, OPHN1, OPN5, OPTN, OSBPL11, OSMR, OTUD7A, OXCT1, P2RY12, P2RY14, PABPC1L, PACRG, PAG1, PAK1, PAK5, PALM, PALMD, PAMR1, PARD3B, PARG, PARM1, PARP14, PARP4, PARVA, PATJ, PAX3, PAX6, PBX3, PC, PCBP3, PCCA, PCDH10, PCDH11X, PCDH11Y, PCDH15, PCDH18, PCDH7, PCDH9, PCGF5, PCK2, PCNX2, PCOLCE, PCSK2, PCYT1B, PDCD4, PDE3A, PDE4B, PDE4D, PDE4DIP, PDE8B, PDE9A, PDGFC, PDGFD, PDGFRA, PDIA5, PDLIM7, PDPN, PDZRN4, PELI1, PELI2, PER3, PEX5L, PFKP, PGCKA1, PGM5, PGPEP1, PHACTR1, PHACTR3, PHF21B, PHKA1, PHLDB1, PHLDB2, PHLPP1, PHYHIPL, PHYKPL, PIEZO2, PIK3CB, PIK3R1, PIP4K2A, PIP5K1B, PIPOX, PIR, PITPNC1, PITX2, PKD2, PKHD1, PKNOX2, PKP4, PLA2G4A, PLAAT3, PLAC9, PLAGL1, PLCB1, PLCE1, PLCL1, PLD1, PLD5, PLEKHA1, PLEKHA5, PLEKHA7, PLEKHG1, PLEKHG4B, PLEKHH2, PLPP4, PLS3, PLSCR1, PLSCR4, PLTP, PLXDC2, PLXNA4, PMEPA1, PMP22, PNMA2, PNRC1, PNRC2, PODXL, POLE, POLI, POLR1D, POSTN, POU3F2, POU3F3, PPARGC1B, PPFIBP1, PPIL6, PPP1R13B, PPP1R17, PPP2R2B, PPP4R4, PRAG1, PRCP, PRDM16, PRDM5, PRELID2, PREX1, PREX2, PRICKLE1, PRICKLE2, PRKCA, PRKCB, PRKCH, PRKD1, PRKG1, PRKN, PRKX, PRLR, PRMT2, PROCR, PRODH, PROM1, PROX1, PRRT2, PRRX1, PRSS23, PRSS51, PRTFDC1, PRTG, PRUNE2, PSAP, PSAT1, PSD3, PSRC1, PTAR1, PTCH2, PTCHD4, PTGIS, PTK2B, PTN, PTPN1, PTPN13, PTPN14, PTPN3, PTPRE, PTPRG, PTPRJ, PTPRM, PTPRO, PTPRT, PTPRZ1, PUS7, PWWP2A, PXK, PXN, PYGL, QKI, RAB31, RAB3C, RAB3GAP2, RAB8B, RAD51B, RAI14, RAMP1, RANBP3L, RAPGEF4, RAPGEF5, RAPSN, RARB, RASGEF1B, RASSF3, RASSF4, RASSF8, RBFOX1, RBFOX2, RBFOX3, RBPMS, RCAN1, RCOR1, RECQL5, REDIC1, REEP1, RELL1, REST, RETREG1, REXO2, RFTN2, RFX2, RFX3, RFX4, RGL1, RGMA, RGS17, RGS20, RGS22, RGS6, RGS7, RGS7BP, RGS9, RHBDL2, RHBDL3, RHCG, RHOBTB3, RHPN2, RIC1, RIC3, RIF1, RIMS2, RIN3, RNF130, RNF144A, RNF152, RNF180, RNF182, RNF19A, RNF212, RNF213, ROBO2, RORA, RORB, RPE65, RPL11, RPL3, RPL32, RPL35, RPL38, RPL39, RPL41, RPL7A, RPL8, RPRD2, RPS10, RPS14, RPS2, RPS21, RPS24, RPS27, RPS27L, RPS6KA2, RPS6KA6, RRBP1, RRM2B, RTL8C, RTN3, RUFY3, RUNX1, RUNX1T1, RUSC2, RYR1, RYR2, RYR3, S100B, SALL1, SALL3, SAMD11, SAMD4A, SAMD5, SAT1, SATB2, SCARB1, SCD, SCD5, SCML1, SCN1A, SCN3A, SCN7A, SCN8A, SCRN1, SDC2, SDK1, SEC11C, SEMA3A, SEMA3D, SEMA3E, SEMA4B, SEMA5A, SEMA5B, SEMA6C, SEMA6D, SEPTIN6, SERAC1, SERPINB6, SERPINE2, SERPINF1, SERPINH1, SERPINI2, SESN2, SETBP1, SEZ6L, SFMBT1, SFMBT2, SFRP2, SFRP4, SFXN5, SGCA, SGCD, SGCZ, SGSM1, SH3BP4, SH3GL2, SH3KBP1, SH3PXD2A, SH3PXD2B, SH3RF1, SH3RF3, SHB, SHC1, SHC3, SHISA5, SHISA6, SHISA9, SHROOM2, SHROOM3, SHROOM4, SIM1, SINHCAF, SIPA1L1, SIPA1L2, SIX1, SKP2, SLAIN1, SLC12A7, SLC13A3, SLC15A2, SLC16A10, SLC16A14, SLC16A9, SLC1A2, SLC1A3, SLC22A5, SLC24A1, SLC24A2, SLC25A26, SLC25A43, SLC27A1, SLC29A2, SLC2A13, SLC2A3, SLC35D1, SLC35F1, SLC35F3, SLC35F4, SLC35G2, SLC38A2, SLC41A2, SLC44A1, SLC44A3, SLC44A5, SLC4A10, SLC4A4, SLC4A8, SLC5A9, SLC6A1, SLC6A11, SLC6A16, SLC6A9, SLC7A11, SLC8A1, SLC8A3, SLC9A9, SLC9C1, SLCO1C1, SLCO3A1, SLCO5A1, SLF2, SLFN5, SLIT1, SLIT3, SMAD6, SMARCA2, SMO, SNCAIP, SND1, SNED1, SNTG1, SNTG2, SNX5, SNX7, SORBS1, SORBS2, SORCS1, SORCS2, SORCS3, SORL1, SORT1, SOX13, SOX2, SOX5, SOX6, SOX9, SP110, SPAG1, SPAG16, SPARCL1, SPATA1, SPATA13, SPATA17, SPATA6, SPATS2L, SPECC1, SPESP1, SPICE1, SPIRE1, SPON1, SPRED1, SPRY1, SPRY2, SPRY4, SPTLC3, SQSTM1, SRD5A1, SRGAP3, SRPK1, SRRM4, ST6GAL1, ST6GAL2, ST7, ST8SIA1, ST8SIA4, ST8SIA5, STAC3, STAG1, STAMBPL1, STARD9, STAT3, STAT6, STEAP1B, STK17A, STK32B, STK33, STMN2, STON1, STON1-GTF2A1L, STON2, STOX1, STPG4, STRA6, STT3B, STXBP5L, SUCLG2, SULF1, SUSD4, SVEP1, SVIL, SVIP, SWAP70, SYCP3, SYNE1, SYNJ2, SYNM, SYNPO2, SYT11, SYT14, SYT17, SYTL3, TAFA5, TAGLN, TAGLN3, TANC1, TAOK3, TAPBP, TBC1D4, TBC1D8, TBC1D8B, TBL1Y, TBX15, TBX3, TC2N, TCF4, TEAD1, TEAD2, TEAD4, TENM1, TENM2, TENM3, TENM4, TES, TFPI, TGFB2, TGFB3, TGFBI, THBS1, THRB, THSD4, THSD7A, TIAL1, TIMP1, TIMP3, TJP1, TJP2, TLE1, TLK1, TLL1, TLN2, TMCC3, TMEFF2, TMEM108, TMEM131L, TMEM132B, TMEM132C, TMEM132D, TMEM163, TMEM170B, TMEM178B, TMEM182, TMEM200C, TMEM214, TMEM232, TMEM263, TMEM39A, TMEM50B, TMEM63A, TMOD1, TMOD2, TMPRSS7, TNC, TNFRSF11B, TNFRSF21, TNIK, TNNI1, TNNI2, TNNI3K, TNNT1, TNNT2, TNNT3, TNRC6A, TNS1, TOB2, TOX, TOX2, TOX3, TP53, TPBG, TPCN1, TPD52L1, TPM1, TPM2, TPM4, TPTE2, TRAF3, TRAF3IP2, TRAF5, TRAM2, TRERF1, TRIB2, TRIB3, TRIM14, TRIM2, TRIM22, TRIM24, TRIM38, TRIM72, TRIM9, TRMT9B, TRPS1, TSC22D1, TSHR, TSHZ2, TSLIG3A, TSPAN12, TSPAN5, TSPAN9, TSPYL2, TTC23L, TTC39B, TTC9, TTLL6, TTLL9, TTN, TTYH1, TUBB6, TWIST1, TXNDC5, UBASH3B, UBL3, UGDH, ULK4, UNC5B, UNC79, UNC80, UPP2, USP30, USP45, UST, VANGL2, VASH2, VAT1L, VEGFA, VEPH1, VGLL3, VPS26C, VRK1, VSIG10L2, VSTM4, VWA3A, VWA3B, WASF3, WDR17, WDR49, WIPF2, WLS, WNK2, WNK3, WNT4, WNT5A, WNT7A, WSCD1, WWC1, WWC2, XKR4, XPOT, XPR1, ZBBX, ZBTB20, ZDHHC14, ZFHX2, ZFHX3, ZFHX4, ZFP36L2, ZIC1, ZIC2, ZIC3, ZIC4, ZMAT1, ZMAT3, ZMAT4, ZNF19, ZNF217, ZNF385B, ZNF438, ZNF439, ZNF462, ZNF471, ZNF503, ZNF514, ZNF521, ZNF536, ZNF608, ZNF69, ZNF75D, ZNF804A, ZNF804B, ZNRF2, ZNRF3, ZSWIM5, ZSWIM6, ZSWIM8
